Paper: PMC12084926
Gene lists read by software from the paper's tables and supplementary files (Rummagene). Names were converted to human gene symbols, whatever the organism studied; row order is not kept.

Column: 12967_2025_6551_MOESM1_ESM.docx-1-Table_S2_Signature_gene_sets_used_in_monocytes_macrophages_analysis
Genes (10): CD86 CXCL10 CXCL11 CXCL9 FCGR1A IL1B IL2RA IRF1 MARCO TNF

Column: 12967_2025_6551_MOESM1_ESM.docx-1-Table_S2_Signature_gene_sets_used_in_monocytes_macrophages_analysis_1
Genes (19): CCL17 CCL18 CCL2 CCL23 CCL7 CD209 CLEC7A CSF1R CTSD CXCR4 F13A1 FN1 GAS7 HMOX1 IL27RA LIPA MAF MS4A4A PPARG

Column: 12967_2025_6551_MOESM1_ESM.docx-1-Table_S2_Signature_gene_sets_used_in_monocytes_macrophages_analysis_2
Genes (10): CCL13 CCL17 CCL2 CCL22 CCL3 CCL5 CCL7 CCL8 IL1B TNF

Column: 12967_2025_6551_MOESM1_ESM.docx-1-Table_S2_Signature_gene_sets_used_in_monocytes_macrophages_analysis_3
Genes (10): IL10 IL11 IL13 IL18BP IL1R2 IL1RN IL4 TGFB1 TNFRSF1A TNFRSF1B

Column: 12967_2025_6551_MOESM1_ESM.docx-2-Unnamed_0
Genes (97): ACOD1 ANKRD12 APOD AQP9 ATF4 ATP6V0C BCL3 BHLHE40 C5AR1 CALHM6 CCL2 CCL20 CCL3 CCL3L1 CCL4 CCRL2 CD74 CD83 CDKN1A CHD2 CXCL1 CXCL10 CXCL16 CXCL2 CXCL3 CXCL8 CXCL9 DOK3 DUSP2 EGR1 EHD1 FN1 FOSB GABARAP GADD45B GBP1 GBP2 GBP4 GBP5 GNG10 HLA-B HLA-DPA1 HLA-DQA1 HLA-DQB1 HLA-DRB5 HMOX1 HSPA8 IFI30 IFIT2 IL1A IL1B IL1RN IL6R INHBA ITGA5 ITPRIP KATNBL1 KLF6 KLHL21 LCP1 LCP2 MAFF MMP19 MYADM NBPF19 NBPF26 NFKB1 NFKB2 NFKBIA PHLDA1 PLAU PLEK PNP PNRC1 PPIF PPP1R15A PTAFR RAB7A RALGDS RBBP6 SERPINB2 SGK1 SIRPA SLAMF7 SOCS3 SOD2 SPAG9 STX11 TAP1 TNF TNFRSF1B TNFSF14 TPM4 TREM1 UBC VIM ZC3H12A

Column: 12967_2025_6551_MOESM1_ESM.docx-2-Unnamed_3
Genes (97): ANAPC11 ANP32A AP2S1 APRT ARL6IP4 ARPC5 ATP11B ATP5F1D ATP5ME ATP5MG ATP5MJ ATP6V0B BLOC1S1 BLVRB BST2 C1QA CD14 CD52 CKLF COPE COTL1 COX5B COX6B1 CST3 CST7 CYBA CYTH4 EEF1D ELOB EMP3 FABP4 FAU FCN1 GAPDH GCA GNB2 GNG11 GRINA GSTP1 HBB HSPA6 HSPB1 IFI27 IFI27L2 IL1R2 ISG15 LAMTOR4 LAMTOR5 LGALS1 LILRA5 LST1 LY6E MARCO MYL2 NAA38 NDUFA11 NDUFA13 NDUFA3 NDUFB1 NDUFB7 NICOL1 OAZ1 OST4 PFDN5 PLAC8 POLR2L PPP1CA PYCARD RABAC1 RGS18 S100A12 S100A4 S100A6 S100A8 S100A9 S100P SERF2 SLC16A3 SLC2A3 SPI1 SRP14 STXBP2 SUMO2 TIMP1 TKT TMSB10 TMSB4X TOMM7 TPM1 TSPO TYMP UBA52 UBL5 UQCRB VAMP5 VCAN VSIR

Column: 12967_2025_6551_MOESM1_ESM.docx-3-Unnamed_0
Genes (98): ANKHD1 APOD APOL1 ARHGAP23 ATF3 ATF4 ATP6V0C BCL3 BRD2 CCL2 CD34 CD74 CDK2AP1 CDKN1A COL15A1 CX3CL1 CXCL12 CXCL3 DDX39B DNAJA1 DNAJB1 EEF1G EGR1 EPB41L2 ESAM FOS FOSB FOXC1 GABARAP GADD45B GBP1 GBP4 GNAS H2AX HBEGF HEG1 HEXIM1 HLA-B HLA-DRB5 HNRNPUL1 HSP90AA1 HSP90AB1 HSPA1A HSPA1B HSPA8 HSPH1 ICAM4 IER2 IER3 IFIT2 IGFBP7 IRF1 IRF9 ITPKB JUN JUNB JUND KLF4 MKNK2 MSX1 NFIC NFKBIZ NME2 NR4A1 PABPC1 PALM2AKAP2 PKM PNRC1 PPP1R10 PPP1R15A RBBP6 RGS5 RHOB SLC14A1 SLFN5 SOCS3 SP110 ST8SIA6 STING1 SYNE2 TGFBI TGM2 THBD TLN1 TMEM35B TNF TNFRSF10D TOMM6 TPM4 TSPAN18 UACA UBB UBE2V1 WASF2 XAF1 ZBTB7A ZFP36 ZFP36L1

Column: 12967_2025_6551_MOESM1_ESM.docx-3-Unnamed_3
Genes (98): ADAM15 ADIRF ANGPT2 APRT ARL2 ATOX1 ATP5F1D ATP5ME ATP5MJ ATP5MK BBLN BCAM BSG BST2 C12orf57 CARHSP1 CCDC85B CIRBP CLDN5 COL18A1 COX5B COX7A1 CST3 CYBA DEPP1 DSTN EDF1 EEF1D EGFL7 ELOB ENG FABP4 FAU FCN3 FKBP2 FTL GAPDH GPIHBP1 GSTP1 GUK1 GYPC HES4 HINT1 HYAL2 ICAM2 IFI27 IGFBP2 IGFBP3 IL33R ISG15 LAMTOR4 LCN6 LGALS1 LY6E MGST3 MIF MT1M MT1X NAA38 NDUFA11 NDUFA13 NDUFA3 NDUFB1 NDUFB10 NDUFB7 PFDN5 PHPT1 PLCG2 POLR2L POMP PPP1R14A PRDX1 PRMT1 PSMB8 PTMS RABAC1 RAMP3 RHOC ROMO1 S100A6 SELENOM SELENOW SERF2 SPRY1 SRGN SRP14 SSR4 TAGLN2 TIMP4 TMEM88 TMSB10 TOMM7 TPM1 UBL5 VAMP5 VPS28 VWF WDR83OS
